Paper: PMC8025322
Gene lists read by software from the paper's tables and supplementary files (Rummagene). Names were converted to human gene symbols, whatever the organism studied; row order is not kept.

Column: 13148_2021_Article_1057.nxml--Gene_name
Caption: 22 genes for histone H2B (Table 2), 14 genes for histone H3 (Table 3), 1**5**  Human canonical and non-canonical linker histones of the H1 family with their chromosomal location, expression and functionH1.1H1.2H1.3H1.4H1.5H1t (or H1.6)§H1t2 (or H1.7)H1oo (or H1.8)H1.9H1x (or H1.10)H1.0
Genes (15): H4C9, H4C5, H4C4, H4C15, H4C7, H4C3, H4C8, H4C1, H4C13, H4C6, H4C2, H4C11, H4C16, H4C14, H4C12

Column: 13148_2021_Article_1057.nxml--Histone_protein_codified
Genes (6): H1-1, H1-2, H1-5, H1-4, H1-0, H1-3
